Gene lists read by software from the paper's tables and supplementary files (Rummagene). Names were converted to human gene symbols, whatever the organism studied; row order is not kept.

Genes (108): ZCCHC24 SLC8A1 IGF1R TCF4 TMEM14C AXIN2 CAMKMT CA2 SLC44A4 ALDH1A2 SLC45A3 ISM1 CASQ1 DYM PPP1R15A ARHGAP27 CEP120 KIF1B WBP11 ADCY3 HMGA2 HDAC9 ENY2 DCAF7 TFB1M NEIL1 ILRUN FOXK1 INF2 LRPPRC ARHGEF40 POLD3 AUTS2 CEP192 PACS1 KLHL29 JMY PIP4K2B FTO SYT1 JARID2 TTN EPOP CTPS1 DIO2 GLIS3 FAM184B ACTRT2 UCKL1 TSEN15 EXOG PIPOX ASCC2 ADAMTS10 CDKAL1 SOX5 LACTBL1 ST3GAL6 CRISPLD2 CYB5B STAU2 SIRAL2 NEU2 DAB2 AK9 GBF1 HAS1 GRK5 CYP19A1 TNRC6A COL24A1 AP3D1 MCUR1 NDST3 AQP11 PAM TGFB2 GNA12 SPRED2 SLC35D2 TMEFF1 AFAP1L2 PCP4 CHRNB1 NEB MNS1 NSG2 COP1 ANKRD11 DNAH10 C12orf60 ASTN2 BANK1 POU6F2 GLIS1 FOXP1 MAD1L1 NCOA1 TET1 ATXN2L PPP3R1 SFMBT1 PKDCC CPED1 TBC1D22B TSC2 ZNF345 DLG1
Column: Data_Sheet_1.docx-1-Genes
Caption: The TSMR analysis diagram is shown in **Supplementary Figure 1**  Click here for additional data file

Genes (95): PTPA ZFAT TSC2 PKD1L3 CYB5B PRRX1 IGSF9B COQ8A PRKRA DAB2 PAPPA2 SLC8A1 SLC45A3 ZFP57 AFF3 HAS1 TMEM219 GBF1 WDR73 FOXK1 SART1 EPOP CEP250 ADCY3 LRP5 RIMS1 COPA SMIM23 PCLO ASTN2 SERPINE2 TBC1D22B KLHL29 CLXN ZNF345 PCDH7 GLIS1 SFMBT1 SLC44A4 RNF2 GPR139 PIPOX LRPPRC PDE4D C12orf60 BRAF AP3D1 TNRC6B CADM2 CIRSR ENY2 TCF4 CHURC1-FNTB PIP4K2B LACTBL1 SYT1 TIAM2 JARID2 TASOR2 HDAC9 TMEM14C SLC35D2 POLD3 LDLRAD4 TARS2 ARHGEF40 PLEKHM1 STOML1 PEAK1 HMGA2 SPATS2L SUFU CSE1L DLG5 CACNA1S IGF1R MADD JMY ALDH1A2 RNF144B BANK1 CPED1 DYM SPRED2 ZCCHC24 POU6F2 SLIT3 ZNF799 KIF1B NEB PPP3R1 FAM184B CAMKMT CSMD1 FTO
Column: Data_Sheet_1.docx-2-genes
Caption: The TSMR analysis diagram is shown in **Supplementary Figure 1**  Click here for additional data file

Paper: PMC9386423
